Paper: PMC5444854
Gene lists read by software from the paper's tables and supplementary files (Rummagene). Names were converted to human gene symbols, whatever the organism studied; row order is not kept.

Column: ppat.1006373.s012.docx-0-antigen
Caption: a LSR-Fortessa Cytometer (BD, Germany). The antibodies used in these studies are listed in **S2 Table**  List of mAbs used in this study in 4 different panels for multicolor flow cytometry.(DOCX)  Click here for additional data file
Genes (17): IL22, NCAM1, IL13, PTGDR2, TBX21, CD34, KIT, PTPRC, EOMES, IL7R, ITGAE, KLRF1, CD14, IL3RA, KLRD1, CD19, CLEC4C
